Source: Rummagene, which extracts columns of genes from supplementary tables. Genes are given as human symbols even where the study used another organism, and not in the table's order.

Genes (19): CXCL8 CCL24 CCL3 CCL17 CCL5 CCR5 CCR2 CCR3 CCL7 CCR4 CCL13 CXCR4 CCL26 CCL2 CCL22 CCL1 CCL8 CXCR2 CCL11
Column: 12935_2024_3309_MOESM1_ESM.docx-0-Chemokine

Genes (27): FAP VSIG4 PTGS2 HLA-DPB1 CD8B IRF5 HLA-DQB1 NRP1 S100A4 CD70 CD1C CD163 ITGAX CEACAM8 CD19 NOS2 ITGAM CD4 HLA-DPA1 MS4A4A CCR7 ACTA2 PDPN HLA-DRA PDGFRB CD8A CD79A
Column: 12935_2024_3309_MOESM1_ESM.docx-1-Biomarker; 12935_2024_3309_MOESM1_ESM.docx-2-Biomarker

Genes (20): CCL3 CCR3 CCL2 CCL8 CCL17 CCR4 CCL13 CCL22 CCR5 CCL5 CXCR2 CCL11 CCL24 CCL26 CCR1 CXCL8 CXCR4 CCL7 CCL1 CCR2
Column: 12935_2024_3309_MOESM1_ESM.docx-3-Chemokine

Paper: PMC11031979
